Paper: PMC11214550
Gene lists read by software from the paper's tables and supplementary files (Rummagene). Names were converted to human gene symbols, whatever the organism studied; row order is not kept.

Column: idr-17-2625.nxml-Table_1-Strains
Genes (20): KRT1, KRT10, KRT14, KRT15, KRT16, KRT17, KRT18, KRT19, KRT20, KRT23, KRT24, KRT25, KRT26, KRT27, KRT3, KRT31, KRT4, KRT5, KRT7, KRT9
